Paper: PMC7793718
Source: Rummagene, which extracts columns of genes from supplementary tables. Genes are given as human symbols even where the study used another organism, and not in the table's order.

Column: Data_Sheet_1.xls-corResult-Supplementary_Material_1
Caption: used as the screening criteria, and 303 lncRNAs significantly related to ARGs were obtained (**Supplementary Material 1**)  Identification of 303 DEARlncRNAs through co-expression analysis  Click here for additional data file
Genes (48): RGS19, NPC1, IKBKE, HSP90AB1, CAPN10, HDAC1, PEA15, TSC2, ATG4B, CASP3, SQSTM1, CLN3, ITGA6, ATG10, GAPDH, CASP8, DDIT3, RHEB, BAX, DAPK2, CANX, RPTOR, PARP1, RB1CC1, HSPB8, CAPNS1, ITGB4, PELP1, PRKCD, HGS, MAPK3, RAB24, MLST8, ATG16L2, FKBP1A, SPNS1, CDKN2A, ITGA3, SPHK1, BIRC5, CD46, DRAM1, ATIC, ULK3, DIRAS3, BAK1, TSC1, CAPN2
